Source: Rummagene, which extracts columns of genes from supplementary tables. Genes are given as human symbols even where the study used another organism, and not in the table's order.

Genes (859): PRRX1, NPHP3, SMURF1, ITGA1, AIG1, CDC42BPA, NAV2, DZIP1L, PTPN12, SOX13, XAF1, RAI14, PRKD1, NBEAL1, MAP1B, ADAMTS1, EPHA3, USP6NL, COL5A2, RIPOR3, SLC25A43, IFI44L, PEAK1, APOLD1, SEPTIN11, SLC25A24, HIF3A, TRIO, ARMC9, GABBR1, SPECC1, FXYD6, ARHGEF7, SLCO3A1, ABCC9, LMOD1, ABL1, TMEM108, ANPEP, LDB2, BACE2, PRR16, NR2F1, RHOBTB3, SORBS2, OSBPL9, CLMN, APBB2, TSPAN9, PITPNB, COL1A1, PTK2, BGN, SPTBN1, MICAL2, CYFIP1, LARGE1, LDLRAD3, ITGB5, PRKAR1A, ASAP2, EDIL3, TCF4, GALNT18, ARHGAP5, LAMA4, SCMH1, TUBB6, PDE5A, COL4A2, SEPTIN4, TBX18, KLF7, DGKH, CD36, FILIP1, SERPINH1, BAZ2B, SSBP2, PKIG, ADGRF5, B3GNT2, KITLG, ENAH, SOX4, PLA2R1, DLC1, F3, CSRNP3, MYL9, BTBD9, KCNQ3, IL34, RBMS1, NDUFS1, C1S, LATS2, SLC12A2, KLF6, PDE3A, HIF1A, IMMP2L, GRK5, NXN, COL4A1, VASP, DCBLD1, RAPGEF2, CRTC3, RIMKLB, PLS3, SNRK, RFTN1, ANKRD33B, USP53, PER1, FAT1, KLHL29, PDE8A, FHL2, GUCY1A1, HDAC7, ADGRL2, EBF1, DYNC1I1, C1R, SPACA6, ARHGAP10, FN1, RSU1, CPM, SPATS2L, MGLL, C1orf54, IGFBP4, UBE2E3, MTCL2, IGFBP7, PXDN, MAPK10, CLIP2, CPED1, PHC2, CACNA1C, NINL, CALD1, EPB41L4A, GGT5, IGFBP2, PDE7B, ACTN1, HECW2, ZEB1, RERG, LZTS1, COL24A1, ADAP2, LRCH2, VAV2, PDE1C, INVS, PPM1L, LIN7A, KPNA5, BICC1, DMD, CAVIN1, GNG12, TRAK1, COL27A1, STAT6, GUCY1A2, SCFD1, PDIA5, THY1, NAB1, VSTM4, SWAP70, SEC31A, FBXO32, OPA3, TGFBI, TRIB2, RRBP1, DAB2IP, SLC25A25, AFF4, PHLDB2, CTBP2, RAP2A, DDAH1, OSBPL5, CAV1, FNDC3B, NPAS2, INPP4B, ANGPT1, CDKL5, SPECC1L, KIRREL1, PCCA, JMJD1C, NFIA, IFT140, RAPH1, TNS2, TRPC1, CUEDC1, LMNA, CC2D2A, PDE9A, NEXN, SLC30A10, DMPK, FBXL7, NID1, MRTFA, PDLIM7, PHLDA1, PDE1A, PALM2AKAP2, SPARCL1, CRISPLD2, RUFY3, ANXA6, HES4, IRAG1, ADAMTS9, CNTN4, INSYN2A, SOX5, SASH1, ENPEP, MEF2C, CADPS2, SLIT3, ADARB1, C2CD2, GLI3, FAM241A, PELI2, KIF13A, GRM8, SYNPO2, HYCC1, GATAD2A, NIPAL2, COL3A1, FARP1, RBFOX2, PLOD1, NAP1L1, ADRA1B, LHFPL6, SPRY1, DENND2A, ABI2, PLEKHG1, CBL, FRMD6, PARD3B, SVEP1, OSMR, ARHGEF11, STK39, SLMAP, IFT43, UNC13B, TIMP3, SMG6, DAPK3, PLPP1, RFTN2, NEDD4, PAPSS2, GEM, PTPRA, ADCY9, PLXNB2, AKT3, UBE2E1, FKBP10, LIMA1, PTPRS, SLC12A7, CTNND1, DNMBP, CDK8, MTHFD1L, PCOLCE, NID2, TRPC4, MOB3B, TCF12, EMP2, INPP5A, NECTIN2, PDLIM5, PIK3CA, THBS1, USP12, NRP1, SETD5, WDR41, CACNA1H, RNF152, CSNK1E, DENND2B, MEIS3, NFIB, RNF24, CTNNA1, CRYBG3, CHN1, CACNB2, JADE1, SLC20A2, PLEKHA5, CCDC102B, WTIP, MMP16, TPM1, ASAP1, MAST2, ECE1, NRIP1, CDC42BPB, CERS6, SAV1, RAPGEF5, PTEN, MAML2, RORA, CREB3L2, PPME1, LRIG1, TAGLN, PPP1R12B, SBF2, NCKAP1, NR6A1, CBR4, CYP7B1, NRXN3, CTTN, PTPRM, PALD1, RGS5, LIMS1, ZIC4, PARVA, SMOC2, PPARG, SH2B3, ZBTB46, ANGPTL4, TMEM184B, TPM4, COL6A3, RBMS2, UBE2E2, FAM91A1, TTLL5, CD302, MAP3K8, PRICKLE2, ODF2L, MYH9, EBF2, CHSY1, PTMS, SHLD2, PTP4A3, NNMT, MAP3K20, PLCB4, ILK, MPRIP, ARFGAP3, APP, RYK, SMC6, NOSTRIN, ADAMTS10, BCAR1, SH2D3C, MAP2, RHOJ, PRKG1, SPC25, CACNA2D1, ZNF532, ARHGAP6, SOBP, NR2F2, STAMBPL1, GPC6, CCDC50, ZFHX3, SEMA5A, SMAD5, RBPMS, SGPL1, MICU3, PML, ZIC1, KIF26B, ARHGEF12, DSTN, NF1, SLC44A2, HIP1, SORT1, ADAMTS4, FAM13A, OAF, GP1BB, HIPK2, SLC38A11, DDR2, ZNF69, ZNF586, TBC1D4, PDLIM1, COL5A3, ADAMTS2, CHSY3, FBLN1, MOCS1, DKK3, SSBP3, ADAMTS14, NEDD9, MAGI3, NFASC, AP2A1, DLGAP4, MYO1C, FANCC, SPRED2, PXDNL, PTPRK, ACTA2, STXBP4, ZFPM2, PALLD, GNB1, CNTLN, WWTR1, HEY2, ABCA9, SOS2, CAMSAP2, CPT1A, ADCY6, GRAMD2B, STAT3, KANK2, CRIM1, CDH11, TMOD3, NIBAN2, IFT81, REEP3, ATF3, ITGA7, MNAT1, ITGAV, EVI5, ADAM9, MYLK, TIMP1, TLE1, COL5A1, SMTN, PTPN21, ATP8B1, MOB1B, CCNL2, MLLT3, ZNF423, ARID5B, SORBS3, ATP10D, NMD3, MAP4K3, KCNT2, COL6A1, ITGB1, PMEPA1, TJP1, MED13L, DST, OLFML2B, COL6A2, RASAL2, NUAK1, FOXO3, PDE4D, OSBPL10, PPP1R12A, MGP, PBX1, UACA, ARHGAP29, PLXND1, SEC24D, MAP4K4, MAST4, MAP4, MRC2, PRSS23, MYOM1, CALCRL, COL14A1, ANKRD10, SLC2A9, POU6F2, AUTS2, LAMC3, FRMD3, DENND5A, EGFR, TBX15, MYO1B, KCNE4, SERPING1, ITGA10, ACTN4, SLC38A2, ARHGAP26, RBM20, TRPC6, BBS9, ARHGAP42, ETV6, NCKAP5, NOTCH3, SPARC, ROBO1, AEBP2, AMOTL1, CLOCK, ABLIM2, GBE1, WIPI1, CLIC4, UBA2, ATP1A2, PAWR, FAM171A1, TMEM263, CRMP1, ATP2A2, PTPN9, MCU, PTPRG, FLNA, BMPR2, ZMYM4, SVIL, STEAP4, BMP1, AOPEP, GPR173, FAM162B, CUX1, LAMB1, DCN, IL4R, CAMK2D, TCF7L1, MEF2D, DCBLD2, FILIP1L, FRMD4A, FER, TTC19, TMTC1, RAPGEF4, KLF9, DCLK2, MICALL2, MYOF, TACC1, LURAP1L, RNF217, WARS2, SPRED1, KIAA0040, ARHGAP44, LHFPL2, LAMA2, IGF1R, TBC1D12, HEG1, PIEZO2, JAG1, STARD8, FAM114A1, MFGE8, CNTN6, LOXL2, CALU, EFHD1, TCF7L2, TANC1, PDGFRB, PDE8B, CDH13, EDNRA, UST, LPP, GFPT1, WDFY3, FHL1, ACSS3, ADAM12, ADGRA2, EPB41L2, DGKB, SETBP1, MARK1, ENG, FNBP1L, ENTPD1, ATXN2, ATP10A, SH3RF3, FERMT2, AKAP12, TRAM2, COL7A1, FAM78B, AXL, FLVCR2, ZBTB16, BACH1, CTDSPL, ST3GAL2, AFAP1L2, CDH6, SERPINE1, ZEB2, PLEKHG2, ACADVL, PEAR1, RARB, SLAIN2, SDC2, P3H2, MYO1D, PLEKHA8, HDAC5, ANGPT2, FSTL1, PTBP2, RECK, GHR, TPM2, TNS3, CORO2B, DYNC2I1, FRY, BCAS3, SSH1, MTUS1, RABGAP1, NDRG2, TEAD3, TOM1L1, PUM1, GUCY1B1, CCN1, ARHGAP17, FAM110B, COL1A2, MRTFB, PCSK5, NFATC4, HEYL, ZBTB38, TENT5A, CHST15, STARD13, SLC35D4, ITSN1, P4HA3, LASP1, DOCK1, ZCCHC14, PLCL1, NUDT4, CPE, SLC2A3, COBLL1, FHL5, DAAM2, PACSIN2, CEP89, TNS1, NR4A1, NUMB, EFHC1, SIK2, FLNB, MAML3, ECM2, VGLL3, SH3RF1, CAV2, DLG1, LAMB2, GLS, CLTCL1, FBLIM1, STK3, UTRN, AVEN, ADGRD1, STARD9, SGIP1, ERC1, AGAP1, ARHGAP24, TTC28, ANO6, BCL6, CENPP, DENND3, IFI44, LAMC1, S1PR3, FOXP1, WLS, CCN2, ITGA11, GNAI1, MYL6, TUSC3, AFAP1, FGF1, EPAS1, TRIM13, PLCE1, FARP2, PPFIBP1, ANKLE2, NCOA3, BMPR1A, UGGT2, MIPOL1, CC2D2B, RNF180, NREP, CHD9, AKAP8L, MYO9A, SYTL2, MBD5, PARM1, KIAA1217, UGCG, CCDC3, GPR176, A2M, SMARCA1, CYTH3, RHOQ, PPP1R12C, DOCK6, PARD3, PAG1, PCBP3, SPRY4, HSDL2, MSRB3, COL18A1, GBP1, SRGAP1, EGFLAM, TFPI, PDZD2, MAGI1, NEURL1B, VIM, PICALM, STOM, TEAD1, SEC63, ZFAND3, CEP112, RUNX1T1, RUSC2, SLC8A1, CDK14, PDE10A, RCAN2, THSD7B, YAP1, PLSCR4, NHSL2, PTH1R, PTPN14, MPDZ, MCAM, ARHGEF17, TLN1, CNOT12, PKD2, VCL, SLC19A1, KANSL1L, DIAPH2, GJC1, ANTXR1, STX18, MYO10, IL1R1, ADAMTSL3, STK38L, NHS, ZBTB20, SMARCD3, EPS8, PHLDB1, CNNM2, MYO1E, ADAMTS12, CFH, PDGFA, CALCOCO2, SLC6A1, PLXDC1, CDKL1, USP13, CECR2, VMP1, UNC5C, ADCY3, CSPG4, PRKD3, FGD4, NES, KALRN, ZNF618, TBX2, MYO6, KLHL23, ROCK2, PCED1A, FAM13C, CNN3, SEPTIN10, WWC2, NBPF26, ITPR1, FBN1, RBMS3
Column: 401_2024_2719_MOESM2_ESM.xlsx-Supplementary_table_5-Unnamed_39

Genes (246): FTL, RPL39, DNAJB1, SORL1, RPL27, LHFPL2, CH25H, ZFP36, H2AZ1, NPM1, RNASET2, CAP1, PTMA, CCL2, COX7C, OTUD1, CREM, SRGN, RPL5, CXCL8, HSPD1, CD74, RPL11, RPS13, CALM2, EPB41L2, PLEK, ANXA5, EIF4G2, GABARAPL2, ATP6V1B2, MYL6, OGFRL1, TMBIM6, P2RY13, SLC1A3, OLR1, C3, NCOA4, LY86, RPL41, FCER1G, B3GNT5, HSP90AA1, YWHAE, LPCAT2, IL1A, SRSF5, RPS8, TPM4, HNRNPA1, KLF6, PICALM, P2RY12, DHRS9, RTN4, C3AR1, PTPRC, FCGR2A, HIF1A, CCL4L2, ST6GAL1, ATP5F1E, FPR1, GABARAP, LYVE1, RGS10, PDK4, ADAM28, RACK1, PLAUR, CSF1R, SRGAP2B, MYL12A, MRFAP1, RPL26, SRSF2, SAT1, SMAP2, TMSB4X, GPR34, NFKBIA, A2M, HSPA8, CYFIP1, HNRNPA2B1, UBC, ARPC2, RPS15A, SDCBP, DDX17, CCL3L1, PFDN5, CD53, ATP1B3, ACTG1, ID2, UQCRH, HERPUD1, RNASE1, ATP6V0E1, IDI1, RPS29, SLC25A3, CDKN1A, AIF1, MYL12B, RNASE6, SRGAP2, CTSL, HSPH1, HNRNPU, SF3B1, EIF4A2, CREG1, CCL3L3, NOL7, TMSB10, CCL4, EEF1A1, REL, APOC2, ADORA3, H3-3B, IL1B, GPR183, LGMN, GAPDH, EIF1, LAPTM5, HTRA1, MAT2A, RGS1, DUSP6, B2M, FKBP5, NUCLEOLIN, ALOX5AP, GNA13, RPL36AL, HLA-DRB1, MS4A7, EGR2, COX7B, PLXDC2, ELF1, CD83, B4GALT1, RHOB, RPL19, TUBA1B, DHRS7, ATP5F1B, CYBB, FCGR3A, RPS20, RPL38, DDX3X, GLUL, RPL15, EIF4A3, SAMSN1, RPS24, TRIB1, VSIG4, MCL1, HSP90B1, SGK1, IFNGR1, RGS2, RPS16, HSP90AB1, CLEC7A, MSR1, CD63, RPL24, S100A11, PSAP, C5AR1, IL6ST, SPP1, RPL34, ATF4, RPL31, ARPC3, RPL37, HAVCR2, RPS14, CX3CR1, HSPA5, CXCL16, EGR1, ZNF207, RPS11, ARHGDIB, NR4A3, RANBP2, FOS, DDX5, NPC2, RAP1A, TYROBP, VMP1, YWHAZ, CXCR4, DAZAP2, TPT1, FTH1, IL13RA1, CDV3, BHLHE41, RPL35A, ITM2B, LCP1, EIF4A1, KCTD12, NACA, ACTB, ELL2, RPS12, DBI, RPL37A, PABPC1, SELENOK, DUSP1, WSB1, RPS4X, CCNH, RAB1A, RPL23, GNAS, RPL30, NR4A2, TLR2, UBB, RPS25, DNAJA1, BCL2A1, RPLP2, TPM3, RPS6, RPL14, HLA-DRA, CCL3, CTSB, RHOA
Column: 401_2024_2719_MOESM2_ESM.xlsx-Supplementary_table_5-Unnamed_40

Genes (252): PTPRZ1, HSP90AA1, DBNDD2, CCNI, RTN4, UBC, GNAS, RPL36AL, GAPDH, ZEB2, IL1B, SAP18, TJP1, CCL4, ERMN, B2M, PKP4, MAP4, FTH1, DBI, DDX17, ANLN, RBX1, CD74, RPS17, HNRNPA1, AKT3, SGK1, DPYSL2, PCDH9, PLLP, RGCC, CMC2, OPALIN, ATP5MK, NDUFB2, ATP5PF, TUBA1A, RPL26, RPL41, SCD, RPS15A, IDI1, GPM6A, SHTN1, SET, RPL23, SLAIN1, SCD5, TOMM7, RPL34, CRYAB, GABARAPL2, UBL5, MAP4K4, PAQR6, BEX2, TRIM2, SELENOK, GPRC5B, ITM2B, DNAJA1, HNRNPDL, TTLL7, EEF1A1, COX6C, DNAJB1, FGF1, CNDP1, CNP, MOBP, GABARAP, MYL6, HSP90AB1, HNRNPA2B1, YWHAE, RHOU, RPL30, ANXA5, FOS, UBB, CCL3, GPM6B, PTP4A2, NOL7, MTURN, RPL39, CCL4L2, DAZAP2, CAPN3, FAU, COX6A1, H3-3B, NEDD8, PEBP1, FEZ1, SERINC1, PRDX1, PPA1, PIP4K2A, RNASE1, TMSB4X, YWHAQ, FMNL2, ACTG1, RPS12, CD9, PPIA, EVI2A, BTG2, SLC38A2, PFDN5, LPAR1, TUBA1B, RPL37, RPS8, EGR1, RPL27, RPL24, SCRG1, RPL11, KIF5B, COX7B, PLP1, ATP5F1B, MRFAP1, WNK1, PAIP2B, RPS24, ATP5ME, CCL2, BEX3, RPS13, LDHB, RPS3A, MAP1B, YWHAZ, TMEM258, TP53INP2, CALM1, TF, EIF4A2, HNRNPH3, STMN1, GOLGA7, DAD1, SCARB2, NDRG2, SELENOP, RPSA2, EIF1, MAL, DYNLL1, SOD1, ACTB, SPTBN1, ANKRD40, RPL5, HSPE1, EDIL3, LAMTOR5, HSD17B4, ENPP2, NUCLEOLIN, SPARCL1, CANX, BTF3, CSDE1, EIF4G2, TMEFF2, HINT1, DAAM2, EID1, ATP5F1E, CLDND1, RAP1A, RPS4X, RPS14, NDUFB9, RPS16, S100B, PTMA, CD63, SLCO1A2, SRP14, HIPK2, RPS20, PMP22, VAMP3, RPS29, TMBIM6, TCEAL4, PTN, ATP1B1, RPL19, ATP5MJ, MBP, QDPR, RPS11, APP, SPP1, ATG3, ANP32B, DST, OMG, NACA, RPL37A, RPL15, RPL31, BEX1, MAT2A, FTL, RPLP2, SRGN, RPL4, COPS9, DDX5, FOSB, APOD, LAMP2, CAMK2N1, SH3GL3, NDRG1, HEPN1, MARCKSL1, CSRP1, BCAS1, CALM2, ARHGAP21, RAC1, HSPA8, HTRA1, UQCRH, RTN3, DYNC1LI2, SAT1, TPT1, PLEKHB1, RAB7A, RPS6, SLC1A2, RPL38, PEA15, RPS25, TMEM144, RPL35A, HSP90B1, COX6B1, RHOA, GLUL, COX7C, SARAF
Column: 401_2024_2719_MOESM2_ESM.xlsx-Supplementary_table_5-Unnamed_41

Genes (262): BEX3, RPS16, EIF4G2, ATP5PD, UQCRH, OLFM1, TUBA1A, SRP9, CCK, RPS6, SRSF2, EID1, APP, BLCAP, NSF, TMSB4X, PRNP, GLUL, SOD1, MAP1B, RPS11, ATP5F1B, SARAF, SNU13, SKP1, TOMM7, GABARAP, NEDD8, SERINC1, BEX2, RPS12, ATP5PO, GPM6A, CNR1, UCHL1, HSPA8, SST, NAP1L5, APOD, PGAM1, COX5A, SRP14, PRKACB, PFDN5, TPT1, FTH1, DYNLL1, ATP5MF, TMSB10, RPL27, PARK7, MYL6, RPL11, CALM1, LDHB, UBC, GABRG2, RPS29, RPS24, MRFAP1, EIF4A2, SEC61G, FOS, HNRNPA1, COX6B1, YWHAH, COXFA4, VSNL1, PJA2, ATP5F1E, MORF4L2, VDAC1, RTN3, SCG3, ISCU, CHN1, RPL37A, RPL30, HNRNPA2B1, CXCL14, CNTN1, ATP6V1B2, RPS13, CSDE1, ATP5ME, STXBP1, TUBA1B, NUCLEOLIN, SPOCK1, SERPINI1, NGRN, ARL6IP1, HACD3, SCG2, ATP5F1A, SLC25A3, SLC25A5, RPL38, YWHAE, COX6C, FXYD6, COX7C, HSP90AB1, NDUFS5, STMN1, H2AZ1, NDUFA12, TCEAL4, YWHAZ, GABARAPL1, NDUFB9, GABRA1, DPYSL2, SCG5, PNMA8A, SNAP25, CCNI, MAP1LC3B, VDAC3, RAN, GAPDH, NDUFA1, YWHAB, ATP5IF1, REEP5, ESD, RPL5, BTF3, GABARAPL2, TMEFF2, TIMP2, DNER, YWHAG, UBL5, RPS15A, RHOA, PHYHIPL, GNG3, PEG3, HSP90AA1, UBB, CANX, RTN4, CSTF3, PCP4L1, LDHA, KIT, SYNPR, ACTG1, GRIA2, SAT1, GNAS, RPL36AL, RPL15, VIP, EIF1, NAP1L3, STMN2, GAD2, DDX5, TMEM14A, RBX1, NREP, COX6A1, COX7A2, BEX5, TAC3, NDUFAB1, PEBP1, DDX17, MAT2A, NDUFB8, SPARCL1, ATP5PF, BEX4, ATP5MG, PTMA, SLC6A1, TSPAN7, UQCRHL, IDS, PNMA2, RPS20, ATP5MJ, SYT11, RPL24, ASPH, HSP90B1, DKK3, RPS25, ALDOC, RPL23, CCL4, SERINC3, RAB6A, EGR1, MLLT11, GABRB2, YWHAQ, CAMK2N1, PREPL, NOL7, EEF1A1, RPL35A, ATP1A1, RGS2, PRDX1, RPS8, MATR3, DSTN, BASP1, RPL41, FHL1, RPL31, DNAJB1, ATP5F1C, NDUFB5, ACTB, PPA1, SYT1, COPS9, MAP2, HINT1, CRYAB, UQCRC2, DNAJA1, GAD1, CALM2, SLC1A2, ATP1B1, APLP2, TERF2IP, TCEAL2, MYL12B, RAB3C, NDUFB2, RPL26, ENO2, ITM2B, NTRK2, CPE, BEX1, RPS14, COX7B, INPP5F, MDH1, KLC1, GPM6B, LAMTOR5, TAF9, MRPS21, PPIA, NDRG4, RTN1, HSPD1, SLC1A3, RPS4Y1, ATP5MK, PAIP2, ATP6V1E1, RPS4X, NACA
Column: 401_2024_2719_MOESM2_ESM.xlsx-Supplementary_table_5-Unnamed_42

Genes (250): RPS20, GABARAPL2, SCRG1, SOD1, HOPX, GPR37L1, RPL15, APC, SERPINE2, RANBP3L, CANX, DDAH1, GPRC5B, CADM1, GNAS, CXCL14, SERINC1, GPM6A, SLC1A3, PTPRZ1, RPL11, OMG, ACAA2, ARHGAP5, RPS12, PGAM1, MBP, PMP22, RIDA, SPARCL1, PSAP, COX6B1, ASPH, DST, CPE, ACTG1, RPL19, SLC25A5, PPP1R3C, SELENOK, DAZAP2, PAQR8, TJP1, SLC6A1, HACD3, PEA15, PCDHGC3, CLU, UBL5, GFAP, TMEM47, H3-3B, APOD, NTRK2, ITM2C, CD63, PLEKHB1, TUBB2B, GPM6B, RPL37A, DDX17, EEF1A1, RPS6, HSD17B4, NGRN, FTL, MGST1, ALDOC, NDUFA1, VIM, TUBA1B, LAMP2, COX6A1, RPS15A, RTN4, EID1, F3, APLP2, NCAN, YWHAE, TUBA1A, ARL6IP1, SCG3, HSP90B1, AGT, RPS4X, STOM, MPC1, UQCRH, RPL30, FOS, SRP14, RPS13, RPL27, ETNPPL, CALM2, CHN1, GJA1, S100A13, DAD1, TPP1, COX7B, KCNJ10, PMP2, PCDH9, CLDN10, HTRA1, PTN, EGR1, UQCRC2, CALM1, HSD17B12, RPS24, RHOBTB3, SOX9, RPL5, EMC7, CNN3, RPS25, CSRP1, NUCLEOLIN, GRAMD2B, IGFBP7, PRXL2A, ATP5F1E, S100A1, CST3, ATP5F1B, DKK3, HEPN1, SYT11, RPS8, PLPP3, RHOA, BBS2, IDI1, DTNA, NDUFB2, TP53BP2, S100B, RPL31, PEBP1, HSPA8, CCNI, SCD, ATP1A2, SLC39A12, TMBIM6, NDUFB9, PPP2CB, BAALC, MT3, PRNP, SRI, COPS9, EZR, PRDX1, EPHX1, COX4I1, ADGRV1, HSP90AB1, TMOD2, FGFR2, PLP1, ATP5PF, FAM107A, MRFAP1, FTH1, MAT2A, ATP5F1A, DPYSL2, SPTBN1, EIF1, CRYAB, ESD, ITM2B, NDRG2, PFDN5, PSAT1, PARK7, RPLP2, SARAF, RHOB, EIF4G2, LAPTM4A, LDHB, SLCO1C1, ATP5F1C, RPS11, GLUD2, RPL41, MACF1, NTM, RTN3, PON2, B2M, RPS14, TIMP3, SAT1, PREX2, FEZ1, RPL38, FAM171B, LRIG1, NRCAM, GAPDH, GABARAP, DYNLL1, RPL23, OST4, TCEAL4, SLC1A2, COX7C, GLUD1, HADHB, EIF4A2, HSP90AA1, ATP5MF, NACA, SLC4A4, SLC1A4, HSPE1, GJB6, ACTB, EDNRB, ATP5MJ, AHCYL1, AQP4, UBB, GLUL, CHRDL1, SPON1, SCD5, DBI, GATM, MSMO1, TSPAN7, TPT1, ALDH2, RAB7A, RPL35A, ATP1B2, ADD3, PTGDS, MYL6, SLC25A3, PRDX6, NOL7, UBC, HSPA5
Column: 401_2024_2719_MOESM2_ESM.xlsx-Supplementary_table_5-Unnamed_43

Genes (41): NEK6, GFAP, VIM, GSR, AMIGO2, TSPAN4, CHI3L1, CRISPLD2, FKBP5, SLC22A4, S1PR3, GBP2, HSPB6, OLFM1, SLC39A14, TAPBP, LCN2, CD44, CP, IRGM, GGTA1, OSMR, CXCL1, A2M, TIMP1, FBLN5, CXCL10, B2M, HSPB1, GBP3, IFITM3, C4B, IER3, STEAP4, ENDOU, SORBS1, PSMB8, SRGN, ASPG, SULF2, SERPING1
Column: 401_2024_2719_MOESM2_ESM.xlsx-Supplementary_table_5-Unnamed_44

Genes (47): CD14, CD109, CCN2, GAP43, GALNT15, GFAP, ANXA3, CP, PTX3, EMP1, HMGA1, OSMR, IGFBP3, ANXA2, VIM, FLNC, ASNS, TIMP1, CD44, AKAP12, CLCF1, SBNO2, S100A10, SRXN1, TENM2, PTGS2, S1PR3, LCN2, SPHK1, TUBB6, B3GNT5, STEAP4, ASPG, SLC10A6, TM4SF1, GADD45B, VGF, ICAM1, HMOX1, KLF5, GCNT2, HSPB1, GDF15, CXCL10, TNFRSF12A, TGM1, LGALS3
Column: 401_2024_2719_MOESM2_ESM.xlsx-Supplementary_table_5-Unnamed_45

Genes (598): KLF9, ARHGAP18, SAMHD1, MEGF9, SIDT1, FBXL17, IFITM3, ZFAND5, FGL2, SESN1, KMT2E, MT2A, DISP1, USP9X, TFRC, CSGALNACT1, CD163L1, TPK1, FBXW7, TRA2B, VMP1, F13A1, TTYH3, YLPM1, ANKHD1, PTK2B, QTMAN, DAPK1, CAMK1D, CHKA, SNRNP70, PIP4K2A, TBC1D16, ATP8B4, TSC22D3, FGD2, SIGLEC1, SDC3, PRIM2, EVI5, PHIP, BAZ2B, IFI44L, FLI1, TCF12, SRGAP2C, LRRK2, EPB41L2, STAT1, SMAP2, DDX17, UBA7, UTRN, ZC3HAV1, KCNMA1, ACAP2, MAP3K8, FMN1, EDA, PPM1B, MRTFA, GRK2, RAB20, ACSL3, AKAP13, CBLB, MVB12B, WIPF1, GPR155, PEAK1, ITPR2, ADAR, VPS13B, MYCBP2, ZDHHC14, RPS6KC1, NHSL1, FNBP1, XPO6, TBL1XR1, CREM, USP36, ZBTB16, BCAS3, TBC1D1, ATM, IMMP2L, ARHGAP15, SERPING1, CHD1, LRBA, FRMD4B, PARP14, CYRIA, ITGB5, SUSD6, FAM53B, CMIP, WASHC2C, ZNF331, ITSN1, STAU2, CCND3, PIAS1, SNX6, ANKS1A, FGD4, DMXL2, PSD3, TANC2, SBF2, SRGAP2B, MAML2, PLAAT4, SENP7, SLC1A3, SNX9, MAP3K5, NIPBL, SH3BP5, TBXAS1, IFITM2, ARID1B, CADM1, PDE3B, TNFSF8, OPA1, KLHL5, CXCL10, ZNF655, AMPD2, SLC38A9, PICALM, XAF1, TBC1D22A, VPS13C, AP2A2, PELI1, RERE, ANKRD22, IL13RA1, UBE2E2, AKAP10, TMEM176B, RGS2, GASK1B, FCHO2, TEX30, ARHGAP12, RAPGEF6, SGMS1, MED13L, ENPP2, SETX, NCOA4, TET3, EPS8, ELL2, PLXND1, ZEB2, PML, SGK3, VAMP5, CD72, DAGLB, PIKFYVE, CSNK1G1, SLCO2B1, ATP1B3, ADAM17, BRAF, MAML3, RUFY3, GRK3, ST6GALNAC3, TBC1D5, MTSS1, PTPRJ, RNASE1, EXOC4, DAB2, PSTPIP2, JAK2, SIAH2, TRPS1, FOXP1, WDFY3, NEK7, CREBL2, CLTC, PLCL2, SDK1, CTNND1, SLMAP, BRD10, KLHL6, SLC40A1, PDK3, MAF, PHKB, SLA, SSBP2, TRIP12, COG5, NFIA, FKBP5, NR4A3, RGL1, PRKCE, CREBRF, PDE4B, ANKRD12, BNC2, PCNX1, EEIG2, PPARD, MT-ND3, CCNH, NCOA2, MRC1, USP24, EXOC6B, SLC12A7, HEATR5B, FBXL20, LENG8, MBNL1, DIP2B, CFD, OSBPL3, LDLRAD4, IL1RAP, ANKRD11, NRIP1, ATRX, MT-ND1, STAG1, MPEG1, FCHSD2, EPS15, DDIT4, RBMS1, AOAH, ITFG1, SPIN1, FOXN2, QKI, ANKRD44, SAMSN1, STARD13, PCCA, HLA-DQB1, MANBA, IL15, SMCHD1, KAT6A, PRRC2B, KIF1B, KMT2C, TBC1D4, SRRM2, WDFY2, C6orf62, TNFRSF14, COP1, RANBP2, RASA1, CDKAL1, ASH1L, IRS2, TLR2, CASS4, MKLN1, MERTK, HERPUD1, SLC22A23, ABCC5, NAMPT, CPEB4, GIMAP5, HLA-C, USP32, ARIH1, RAB8B, GNG2, ERBIN, BMP2K, CTTNBP2NL, PIK3C2A, GPR82, WASHC1, AVL9, CCNY, SYK, PDGFB, CNTRL, ZSWIM6, GRAMD2B, RNASE6, RBM47, MS4A4E, THEMIS2, N4BP2L1, AKAP9, SNX8, RAPGEF1, SPPL3, TBC1D14, GAB2, TRAK1, MARCKS, IL6ST, IFIT2, TRIM14, SYAP1, CHMP1B, CPM, FNDC3A, HLA-DQA2, STAG2, DICER1, ZMYND8, RAB31, SEC14L1, ATF6, SH2B3, NLRP3, GNA13, PABPC4, WARS1, PBX3, PIK3R1, SIPA1L1, ARID2, ST3GAL1, GOLGB1, PRKAG2, SAMD9L, TGFBR2, PHF21A, SPTLC2, SPATS2L, DSE, CIITA, TCF4, IGF1, DIP2A, TIMP2, GAB1, ZNF644, GPRIN3, TAOK1, IRF2BP2, ROCK1, SGPL1, MEF2A, IFI27, JARID2, EPB41L3, RBM5, UVRAG, SUMF1, PHACTR1, CXCL12, KLF7, DNAAF9, TRAPPC9, FOXN3, HIPK3, DOCK2, RIC1, NOTCH2, EIF4G3, EPSTI1, HELZ, PAG1, TNFAIP2, TXNIP, PPP2R5C, UBASH3B, RCSD1, ZMYM2, RNF115, TMEM117, HDAC8, XPR1, HLA-DQB2, WWOX, TMCC1, FRYL, OSBPL1A, TMSB10, PKN2, TRIM22, PPP1CB, SLC66A2, PREX1, PIK3R5, AAK1, ENOX2, HLA-F, RBM39, MS4A6A, ELF2, KCTD12, TNFRSF21, USP53, SELENOP, SLC4A7, SFMBT2, PER1, USP15, NUP214, LGALS3BP, CREBBP, PTEN, MT-ND2, CPEB3, MYO5A, INPP4A, JMJD1C, DISC1, ZNF609, ASB3, CTTNBP2, FAM13A, TENT2, TPT1, MBNL2, TRIO, ELF1, CXCR4, RILPL2, RHOBTB3, APOL6, GBP1, AZIN1, MCTP1, POGZ, LYVE1, PUM2, MS4A4A, CELF2, MIS18BP1, PNISR, ARL15, ARHGAP24, CLASP2, AXL, STK17B, WWP1, N4BP2L2, ARAP1, ELMO1, PDGFC, ZFAND3, SOS1, GBP4, PLCL1, DIAPH2, LRMDA, OGFRL1, POU2F1, UBAC2, NSF, CD163, TCF7L2, MAP2K1, AFF4, ZFYVE16, FHIT, USP4, ATG7, THADA, BIRC6, ZNF638, FER, KIF16B, TAMALIN, RREB1, KIF13B, ACSL1, COMMD10, CEP350, SRGAP1, ZBTB20, USP34, CHST11, HLA-DOA, ATXN1, PECAM1, ARB2A, CLASP1, KDM4C, C1QA, HLA-DRB1, WDR45B, CD86, DCTN4, EAF2, GPR183, NLK, HLA-DQA1, NR3C1, NCOA3, BTBD9, OTULINL, CD2AP, TGFBI, PAPOLG, MGAT5, ZNF189, IQGAP2, DENND1B, IRAK3, SSH2, RFX3, TOP1, CALHM6, SPG11, HERC1, IFIT3, RNF213, DPYD, MT-ATP6, PTPRG, GSAP, MT-ND4, SAT1, TBC1D9, SRGAP2, RCAN1, NRP1, PDS5A, C2CD5, RABGAP1L, MAN2A1, CERS6, SIK3, AGFG1, DST, INPP5D, RBMS3, CDC42SE2, RBPJ, NAALADL2, PPM1L, SLC8A1, SMARCA2, TET2, FOXO3, DENND1A, MITF, AFG2A, BBX, YAF2, ANKRD17, DOCK11, ZZEF1, PSME4, NUP58, PDK4, RPS29, CCDC91, AFF1, HIPK2, AP3B1, KANSL1, FAM91A1, SLC19A2, MON2, SCAPER, FOLR2, STAB1, SPIDR, CENPP, TUT7, HNRNPH1, SIK2, TBC1D15, EFR3A, HLA-DPB1, DOCK8, MS4A7, SLC9A9, WDR70, NET1, RB1, SPTLC3, RNF144B, MAN1A1, ZFHX3, PAN3, WASHC4, GNAQ, IQGAP1, XRN1, CTNNB1
Column: 401_2024_2719_MOESM2_ESM.xlsx-Supplementary_table_5-Unnamed_46

Genes (545): PKM, ARPC4, DNAJA1, PDPN, SYNJ1, YWHAH, RPS2, ALAS1, HMOX1, DDOST, FOS, P2RY13, NFKBID, SLC2A3, OTUD1, SRSF7, SLC11A1, RCAN1, MT1X, AFF4, IL1RN, SPRED1, LILRA2, TPI1, HSP90B1, SQSTM1, POLR2A, TRA2B, SLC4A7, RHOB, KLF6, PLIN2, IGSF6, FAM20C, S100A8, VIM, FOSB, MCF2L2, HSPH1, PPIB, SLC25A19, PLEKHO2, EIF4A1, FGD4, TM2D2, UBE2W, DDX24, GAPDH, GPR137B, PPARD, TUBA1C, ENG, GLA, OLR1, CD276, CD69, CD86, TNFRSF1B, C12orf75, CYBA, NME1, MGST3, TNF, ZNF267, ELOC, SKIL, H3-3B, KDELR2, RNASE2, HSP90AB1, DHX34, TSC22D2, HSPE1, KRT10, APOE, NEURL2, RNF168, MKNK1, ATP6V0B, COXFA4, SOCS6, CD58, CLEC7A, GNG5, CCL4L2, HSPA1A, RPL22L1, LAT2, TOMM5, TREM2, FABP5, RAB32, PSENEN, PCBP1, NEU1, ATP5MC3, RNASEK, ZYX, STAT3, BHLHE41, FCGR2A, ALOX5AP, PRKCA, OSTC, IL6R, ETS2, GNA13, PSMD8, CTSB, HSPA5, RIPK1, IER3, PPP1R15A, NR4A2, TSPO, EFHD2, IFRD1, MAP4, FCGBP, COX5A, LTBR, SRGN, RASSF5, PRDX1, SNX8, PIM1, SRSF9, TUBA1B, ICAM1, CYC1, CHCHD2, KLF2, CAPZB, NFKBIA, TPM3, APOC2, CH25H, TPRG1, MGLL, NIBAN1, MAP2K3, LPAR5, ACSL1, TMSB4X, UBE2J1, DBI, ANKRD28, PNPLA8, HNRNPAB, NRP2, PPP1CA, ITGAX, CLTA, TMED10, ABL2, SLC7A5, ETF1, PDIA3, CEBPB, ARF4, OLFML3, TMED5, NUCLEOLIN, ZFP36L1, IPCEF1, TTYH3, ATP6V0A1, CXCL16, KDM6B, SERPINE1, BAX, FTL, RASGEF1B, LCP2, LDHA, GSDME, NFKB1, FKBP1A, YBX1, TRIB1, DAD1, MID1IP1, TCOF1, CFL1, USP16, RIN2, LDHB, S100A9, TXNL4A, PDIA6, BCAS2, SUSD1, LGALS1, ATP6V1F, BHLHE40, PEAK1, GPR84, H2AC19, MZT2B, TPM4, FSCN1, SERPINA1, GOLGA4, CDV3, CCL5, RUNX1, ELL2, P2RY12, TGFBR1, LYN, RANBP2, SIK3, PLEK, PTPN1, EZR, PARK7, MARCKS, CLIC1, BAG3, HLA-DRA, SPTLC2, HPGDS, PPT1, UCP2, ANKH, GNB1, MEPE, MICOS13, EIF4E, IRAK2, DNAJB1, TUBB4B, BTG2, SNX9, S100A11, CSTB, NLRP3, CREM, INO80, BRI3, RAB31, EHD4, CD300A, CCNL1, MAFF, CD83, VDAC1, SLC38A2, RBM3, PLAUR, FCER1G, POLR2L, ATF3, UBC, EGR3, MBD4, TMEM156, ORMDL2, GPNMB, ARID5B, ENSA, GPCPD1, SSPN, IL6, PTCH2, CAPG, MGAT5, CAP1, TALDO1, OTOA, JUN, TUT7, C3AR1, MAD1L1, SPATA13, OSM, STK17A, ID2, RPLP0, EGR2, TUBB2A, B4GALT1, TMEM9B, EIF5, HIF1A, RABGEF1, RAB1A, MT-CYB, GNAS, CCL3, CD68, PLAU, IFI30, CCL2, SOCS3, USP36, IKZF1, CLTC, YWHAG, TFRC, CD9, P2RX4, TMEM119, TREM1, KCNK13, FCGR1A, SLC39A1, BTBD19, SP140, HSPD1, NFIL3, PGK1, ANXA2, TMBIM6, CITED2, IL17RA, ARPC1B, GLS, TMEM107, ADAM17, ATP1B3, MPP1, JDP2, SYNGR2, GTF3C6, SPP1, ATP6V0C, HSPA1B, HSPB1, CEBPA, SEC13, ANXA5, FPR1, CALR, PADI2, SNCA, HNRNPC, MT-CO2, ATP5F1B, LYL1, COX6A1, TATDN2, CTSZ, TGFB1, NAMPT, CRK, NUDT4, NCK2, NEDD9, PPP1R10, PPARG, MIF, IL1B, MT-CO3, TUBB, SERPINB9, VPS37B, SIGLEC9, RAB20, TIMP1, CHCHD7, ATL2, CDKN1A, IFITM10, MT-ND4, SRSF3, ITGB2, BIN1, ZNF33A, TIPE3, CD82, IER5L, UNC93B1, BCL6, ODC1, RGL1, PSMB6, REL, CD14, ARF6, CCNH, PARVB, CTSL, TNFRSF12A, ACTB, MAGT1, RILPL2, ENO1, YWHAZ, ITGB5, TMED9, SYNDIG1, DUSP1, MYL6, DSCAM, RGCC, NR4A1, ADGRG1, VSIG4, HSP90AA1, PLA2G4A, MT-ND2, ALDOA, MYDGF, NR4A3, SGK1, C12orf57, CCL3L1, PANX1, CKLF, HSPA8, GBP2, TAF10, CORO1A, IL6ST, DUSP2, CTSD, WDR74, SOD2, MT-ATP6, EIF1, MSN, CCL4, RFX2, ABI3, ITGAV, B3GNT5, IER2, SERTAD1, NME2, STX11, BCL2A1, CD81, DCXR, SPCS1, GLDN, SLC25A5, PABPC1, SH3RF3, GAL3ST4, SLC2A5, RCOR1, RNASET2, RANBP9, TPT1, MT-ND1, PTPN6, LPCAT2, MYL12B, CALM1, COTL1, EGR1, ARPC2, MT-ND5, ADGRE2, ILF3, LIPA, HMGN1, MCL1, SLC16A3, TEX14, SERPINB1, DHRS7, CALM2, SYAP1, RAN, CCDC200, APOC1, ATP13A3, ACTG1, TAGAP, PTCRA, HAMP, CD99, RNF19B, IL1RAP, SH3BGRL3, MANF, STK38L, TUBA1A, CNBP, DDX3Y, KIFC3, MT-ND4L, MT-ATP8, BCAP31, SERPINF1, CROCC, CDC14B, HTRA1, PLK3, HM13, PMAIP1, SH2B3, NINJ1, FKBP2, CHMP4B, LILRB4, RGS16, PNP, SYTL3, LPL, CHSY1, MCUB, GADD45B, RASGRP3, SCAMP2, UQCR11, SCIN, STAB1, ATP6AP1, CXCL8, NOP10, EEPD1, DENND4A, PTPRJ, HS3ST1, MMD, CD63, REEP5, MB21D2, MAPKAPK2, MT-CO1, SLC3A2, DNASE2, PFN1, SDF2L1, MT-ND3, CX3CR1, KLF7, ERCC1, KLF4, SSR4, XBP1, CEMIP2, P4HB, RAB5IF, MIDN, RAB8B, NFKBIZ, IER5, NDUFB9, RHEB, FTH1, ARID5A
Column: 401_2024_2719_MOESM2_ESM.xlsx-Supplementary_table_5-Unnamed_47

Genes (253): SARAF, CUL5, KIAA0513, DCP2, ARL5A, SGK3, PRMT2, CALCOCO2, SLC22A23, CSGALNACT1, ARHGEF6, ALOX15B, NT5C3A, UVRAG, NOD1, XPO6, DCAF6, KLHDC1, IL10RA, CHKA, GCLC, GPR155, CIITA, TXNIP, DRAM2, RBL2, SFMBT1, RBM26, PHC3, BCAS3, MIS18BP1, SSH2, XPO1, RNF115, JADE2, CBR4, DPEP2, USP33, MR1, HERPUD1, CHPT1, CCND3, SKIC3, CERS6, ARHGDIB, WASHC4, PPFIBP2, AIDA, PTEN, FCHO2, FCHSD2, CNOT10, IL3RA, CSF1R, SMARCA2, TENM4, TNFAIP2, PARP4, GALC, SEC11A, FAM117B, PPA2, PSME4, PRKCD, TFEC, CD302, XRCC5, SESN1, PDE5A, CHFR, DOCK5, SIGLEC8, FOXN2, USP3, DNAAF9, TRIM56, EXOC1, FKBP5, STARD13, CREBRF, NBPF1, CIRSR, ZNF292, DAPK1, MAN2B1, DICER1, RBMS3, C11orf65, LEPROTL1, DMXL2, KLHL8, WIPF1, TBC1D15, EPG5, MTMR1, ANAPC16, SERPING1, NT5C2, NIPBL, TMEM51, ZNRF2, AOAH, CREG1, ATM, AKAP7, PIAS1, GATAD1, CD47, SUMF1, HEXA, GANC, USP24, ZNF846, SLC25A36, VOPP1, N4BP2L2, MAX, TMEM140, CASP8AP2, AFF1, STK24, ADAMTS10, ACYP2, PNISR, TRNAU1AP, ABHD12, CARD8, CDC42SE2, ANKRD44, YIPF4, CYREN, HERC1, ATAD2, WDR41, KMO, TATDN3, SSH1, SLA, SLC15A2, DEK, HERC4, CREBL2, BTN3A1, OSTF1, HMGN3, C2CD5, DECR1, PAPOLA, RETREG3, IL15RA, PMS1, ZDHHC7, FGD2, NAALADL2, SLC35G2, ARL15, ARID4A, TRPC4AP, ELMO1, CDC40, RNASEH2B, CTTNBP2NL, TLR2, OLFML2B, PPARA, FBH1, TM7SF3, KCNMA1, PAN3, BICRAL, ORC2, WDR11, EFR3A, ANKUB1, TBXAS1, WDR81, DERA, ARMH4, SEC14L1, GRAMD2B, RDX, TENT2, TRAPPC11, ARRDC2, ATOSA, ARMC8, TGFBR2, SLCO2B1, SGMS1, SH3PXD2B, LONP2, IFI16, MS4A6A, INPP5D, SOS1, LARP4, OGA, IVD, MON2, FYB1, RFX3, NHSL1, PPM1B, NEK11, RNF13, FIG4, INTS10, TTC17, IL18, TMCC1, RCSD1, TRIM5, SECISBP2L, ZC3H6, SOS2, HSD17B4, HGSNAT, TBC1D2B, MAP3K3, SAMD9L, NIN, FRRS1, SLC38A9, APPL2, MPZL1, TERF2IP, CCDC146, PPP1R21, JAK2, RHOT1, OSBPL11, ZBTB20, DISP1, PHF3, ITPR1, GCC2, PDE4DIP, TUT4, TLR5, TAFA2, NUDT5, CIRBP, PXN, GPBP1L1, RAB12, A2M, TM9SF2, XRN1, ITSN1, PRKD3, SYNRG, UNC13B, FAM111A
Column: 401_2024_2719_MOESM2_ESM.xlsx-Supplementary_table_5-Unnamed_48

Genes (58): GLI3, BMPR1B, GFAP, VCAM1, NTSR2, SLC7A2, PBXIP1, ATP1A2, EGFR, CCDC80, HAPLN1, ACOT11, FGFR3, SLC25A18, MLC1, TLCD1, MERTK, F3, TTPA, SLC39A12, PPP1R3C, AGT, GJB6, PRODH, SLC1A3, SLC1A2, CLDN10, TLR3, CTH, PPP1R3G, AQP4, TNC, GRIN2C, ALDOC, ADHFE1, PDK4, CYBRD1, ENTPD2, KCNE5, SLC4A4, RFX4, SLC14A1, TMEM47, CYP4F2, CBS, GLDC, PAPSS2, CHRDL1, PLA2G7, ACSBG1, PLCD4, SLC15A2, NHERF1, FZD2, DIO2, ALDH1L1, SOX9, SLC7A10
Column: 401_2024_2719_MOESM2_ESM.xlsx-Supplementary_table_5-Unnamed_49

Genes (38): ELOVL7, PLA2G4A, GALNT6, PPP1R14A, SFT2D1, PLXNB3, MAG, UGT8, ENPP6, SRPK3, IL23A, SGK2, ERBB3, MBP, CLDN11, PRKCQ, MOBP, RFFL, MOG, TF, GAL3ST1, ADAMTS4, GSN, SEMA3D, MAL, BCAS1, FA2H, HAPLN2, GPR17, PDLIM2, EVI2A, GPR62, CPM, PLEKHH1, GJB1, TSPAN2, LGI3, PLP1
Column: 401_2024_2719_MOESM2_ESM.xlsx-Supplementary_table_5-Unnamed_50

Genes (80): CNKSR2, SCG2, MEF2C, GABRA1, HS6ST2, KCNQ2, CYB561, VIP, NAPB, TRHDE, EFNA3, BCL11A, VSNL1, CLSTN2, NEFL, RHOV, HS3ST2, VGF, CAMK2B, SLC12A5, L1CAM, ICAM5, C1QTNF4, PGM2L1, PCSK2, NELL1, GABRA5, ASPH, SLC6A7, GAP43, NPTX1, NPAS4, NRG3, DLX1, TTC9, STX1A, CDH8, GDA, SATB2, MAL2, GLRA2, GRP, NEUROD6, SLA, MYO5B, SYT1, RGS4, CALB1, UNC13A, SNAP25, KCNC2, GABRG2, PRDM8, SYT4, ENO2, SV2B, GPR88, HPCA, HTR2C, SSTR2, SOSTDC1, TMEM130, EPHA7, STMN2, CAMK4, SST, CCK, CACNA1B, ELAVL2, MYT1L, LPL, NTS, SLC17A6, CBLN1, KCNF1, CRH, PLCXD3, ICA1L, CXADR, TTR
Column: 401_2024_2719_MOESM2_ESM.xlsx-Supplementary_table_5-Unnamed_51

Genes (56): GAP43, JAKMIP1, CHST1, KIFC2, PTPRN, CHGB, LHX9, CHN1, NDRG4, REPS2, CALM2, MADD, NSG2, SNRPN, GRIN2B, CAMK2A, BEX2, BEX1, LRP11, GPR162, RTN1, FAIM2, CLSTN3, SYT1, CYFIP2, GRIA4, FLYWCH1, CAMK2B, MYO5A, GABARAPL1, CPLX1, FBXW5, PRKACA, GRIA3, ALCAM, NEFL, SH3GL2, NAPB, PRKAR1B, SNAP25, SMARCA2, MAP2K4, DPP6, PACSIN1, ADD2, EGR1, MAP2K1, SLC22A17, CX3CL1, GRIA2, YWHAG, DISP2, RYR2, UCHL1, NDFIP1, SYP
Column: 401_2024_2719_MOESM2_ESM.xlsx-Supplementary_table_5-Unnamed_52

Genes (32): GLDC, SPARCL1, APOE, DBI, MLPH, GSN, ATP1A4, MT1A, CST3, ALDOC, ITGAM, MAGI1, GFAP, ATP1A2, GPR37L1, ITGB5, ID3, GLUL, SOX8, CLU, SPARC, PLA2G7, STAB1, BCAN, CD63, PRDX6, CLDN5, C1QA, EMX2, MFGE8, MATN4, AQP4
Column: 401_2024_2719_MOESM2_ESM.xlsx-Supplementary_table_5-Unnamed_53

Genes (59): MAL, QKI, PLEKHG3, OLIG2, GSN, PCYT2, SERINC5, HMGCS1, DAAM2, CD81, PTGDS, MBP, ARRDC3, EEF2, S100A16, FABP5, TTYH2, CA2, MTRR, SYT11, PACS2, GPR37, ANLN, MOBP, CRYAB, FA2H, ABCA2, TALDO1, QDPR, CNTN2, SERPINB1, GLTP, GJE1, FRMD4B, GJB1, ARHGEF10, MAG, TMEM63A, NRBP2, MAP2K6, APOD, PEX2, ACTC1, NPC1, OMG, HCN2, LMTK1, MOG, NDRG1, OLIG1, SCD, SOX10, MCAM, CSRP1, PLEKHB1, TSPAN2, CLIC4, GATM, RNF13
Column: 401_2024_2719_MOESM2_ESM.xlsx-Supplementary_table_5-Unnamed_54

Genes (28): CCR7, IL6, CCL5, FCGR1A, CXCL9, NOS2, CD40, MARCO, CXCL11, TNF, HLA-DRA, CD80, IL12B, PTPRC, CD68, KYNU, IL23A, CD86, CSF1R, IRF1, IDO1, IRF5, CD14, IL1A, IL1B, CXCL10, HLA-DRB1, LY75
Column: 401_2024_2719_MOESM2_ESM.xlsx-Supplementary_table_5-Unnamed_55

Paper: PMC10973076 (part 4 of 6)
